Paper: PMC11974570
Gene lists read by software from the paper's tables and supplementary files (Rummagene). Names were converted to human gene symbols, whatever the organism studied; row order is not kept.

Column: ott-18-467.nxml-Table_1-Gene_Names; ott-18-467.nxml-Table_2-Unnamed_0
Genes (7): CTPS1, FCSK, NME3, PDXP, RENBP, SUOX, TYMS
